Paper: PMC12858240
Source: Rummagene, which extracts columns of genes from supplementary tables. Genes are given as human symbols even where the study used another organism, and not in the table's order.

Column: 250457-res-1-at.pdf-38-Assay
Genes (28): FLRT2 FN1 FOLR1 FST FSTL3 FTCD FUOM FURIN GAPDH GAS6 GBP1 GCHFR GDF2 GFRA1 GFRA3 GGH GGT1 GHR GHRL GRPEL1 GSTA1 GSTA3 GUCA2A GUSB GZMA HAO1 HEG1 HGF

Column: 250457-res-1-at.pdf-39-HHEX
Genes (29): DPP6 DPY30 DSG2 DTYMK DYNLT1 ECHDC3 EGLN1 EIF4EBP1 ELOA ENG ENPP6 EPHA1 FBP1 FCAR FCN1 FCN2 FETUB FGA FGR GLA GLO1 GOLGA3 GOLM2 GPD1 GRHPR HAVCR1 HCLS1 HIP1R HJV

Column: 250457-res-1-at.pdf-40-FGFBP3
Genes (32): ERBB4 ESM1 EZR F11R F7 F9 FABP2 FABP4 FABP5 FAM20A KRT18 KYNU LAMP3 LAYN LBP LBR LCAT LDLR LECT2 LEP LEPR LGALS1 LGALS4 LGALS9 LHPP LIFR LPL LYVE1 MAD1L1 MCAM MCEMP1 MDGA1

Column: 250457-res-1-at.pdf-41-LRCH4
Genes (26): HMOX2 HNMT HYOU1 ICAM1 ICOSLG IFI30 IGDCC4 IGFBP1 IGFBP2 IGFBP4 IGSF21 IGSF8 IGSF9 INHBC INPP5D IPCEF1 ITGA11 ITGAM ITGAV ITGB2 ITGB6 LILRA5 LILRB4 LRIG1 LSP1 LTBP2

Column: 250457-res-1-at.pdf-42-ITIH4
Genes (35): AXL AZU1 BACC1 BACH1 BAG4 BAIAP2 BCAM BCAN BCHE BECN1 BGLAP BGN BID BLNK BMP10 BNIP3L BOC BPIFB2 BST2 C19orf12 C1R C1RL C1S C2 C3 CCL16 CCL22 CCL23 IL18R1 IL1R1 IL1RAP IL1RN IL6 IL7R INHBB

Column: 250457-res-1-at.pdf-44-ACY1
Genes (32): ACYP1 ADAM8 AMY2A AMY2B ANXA2 AOC3 APBB1IP APCS APEX1 APLP1 APOA2 ARHGEF1 ARSB ART3 ASGR1 ASGR2 COL6A3 COLEC12 CPB2 CPM CPPED1 CRHBP CRIP2 CRISP2 CSPG4 CST3 CSTB CTSB CTSO CWC15 CX3CL1 CXCL10

Column: 250457-res-1-at.pdf-45-CRELD1
Genes (35): CD2AP CD300A CD300E CD300LG CD302 CD58 CD72 CD83 CD99L2 CDH17 CDH5 CDH6 CDHR2 CDHR5 CEACAM8 CLEC4D CLEC4G CLEC6A CLMP CNTN3 CNTN4 CNTN5 COCH COL18A1 CREG1 CRTAC1 CXCL11 CXCL13 CXCL17 DCN DCXR DDC DDT DNM3 DNPH1

Column: 250457-res-1-at.pdf-46-CNTN1
Genes (32): CES1 CFB CFHR5 CFI CFP CKB CNTN2 COL4A1 PROK1 PRTG PRTN3 PSG1 RNASE6 RTN4R S100A11 SCARF2 SCLY SCPEP1 SELE SELPLG SERPINB8 SERPIND1 SERPINE1 SERPINF1 SEZ6L SFRP1 SFTPA2 SHBG SIT1 SKAP1 SLC39A5 ZBP1

Column: 250457-res-1-at.pdf-47-PRSS8
Genes (31): PON2 PON3 PRAP1 PRCP PROC PROS1 PSMG3 PTP4A3 PTS PXN QDPR RARRES2 RASSF2 RBP2 RBP5 RBP7 RECK RELT RETN RGMA RIDA RNASE3 RNASE4 TNR TNXB TOMM20 TOP2B TOR1AIP1 TP53I3 TPP1 TPR

Column: 250457-res-1-at.pdf-48-TREM2
Genes (27): SLITRK6 SMAD5 SMNDC1 SNCA SNRPB2 SNX15 SORD SPINK2 SPINK4 SRP14 SSC4D SSC5D ST6GAL1 STAB2 STC1 TMEM25 TMPRSS5 TMSB10 TNFAIP2 TNFSF14 TRAF3 UPB1 VEGFB VNN1 VWC2 WFDC2 WFIKKN2

Column: 250457-res-1-at.pdf-49-TGFBI
Genes (34): MPO MSLN MVK MXRA8 MYOC MYOM3 MZB1 NADK NBN NCAM1 NCAM2 NCAN NCF2 NFATC3 NGRN NHLRC3 NIT2 NMNAT1 NOMO1 NOS3 NOTCH3 NPC2 NPPC NTRK3 ODAM OLR1 OMD PARP1 PAXX PCBD1 TALDO1 TDP1 TGFA THOP1

Column: 250457-res-1-at.pdf-50-PAG1
Genes (30): MEGF10 MEGF9 MELTF MME MMP7 MMP8 MMP9 MNDA NT5C1A NT5E OMG ORM1 OSM OXT PALM2AKAP2 PDCD5 PDGFC PDZK1 PEAR1 PEBP1 PGF PGLYRP1 PI3 PIGR PLA2G7 PLAT PLAU PLAUR PLTP POLR2F

Column: 250457-res-1-at.pdf-51-Assay
Genes (24): DPP6 DSG2 ENG ESM1 FABP2 FABP5 FCAR FCN2 FGA FGFBP3 FLRT2 FOLR1 FSTL3 GAPDH GAS6 GDF2 GHR GHRL GOLGA3 GUCA2A GUSB GZMA HAVCR1 HEG1

Column: 250457-res-1-at.pdf-53-BOC
Genes (53): ACHE ACP5 ADH4 ADM AGXT ALPP AMY2A ARSB ART3 AXL BAIAP2 BCAM BCAN BGLAP C1R C3 CALB2 CCL16 CD109 CD200 CD300A CD302 CD83 CD99L2 CDH5 CES1 CKB CLEC4D CNTN2 CNTN5 COL4A1 CPPED1 CRELD1 CRISP2 CRTAC1 CTSO CXCL11 CXCL17 DDC PON2 PON3 PRAP1 PROK1 PRTG PSG1 PTP4A3 RNASE6 SCARF2 SELE SEZ6L SFRP1 SFTPA2 SLC39A5

Column: 250457-res-1-at.pdf-54-RECK
Genes (37): MEGF10 MELTF MET MNDA MPO MYOM3 MZB1 NADK NFATC3 NGRN NPPC ODAM ORM1 OXT PAXX PDZK1 PEAR1 PGLYRP1 PHLDB1 PI3 PIGR PLAU RBP2 SPINK2 SPINK4 ST6GAL1 STC1 TDP1 TGFA TGFBI TMEM25 TNR TPR TRAF3 TREM2 UPB1 VWC2

Column: 250457-res-1-at.pdf-62-GFRA1
Genes (23): FOLR1 FST FSTL3 FTCD GLA GLO1 GM2A GOLGA3 GPD1 GPI GPKOW GRN GSN GUCA2A GZMA GZMH HAO1 HAVCR1 HAVCR2 HBEGF HGF HIP1R HJV

Column: 250457-res-1-at.pdf-63-ELOA
Genes (11): DSG2 ENAH ENO3 ENPP5 EPHA1 FCAR FCER2 FCN2 FGA FGFBP3 FGFR2

Column: 250457-res-1-at.pdf-64-Assay
Genes (5): GAS6 GBP1 GCHFR GDF2 GHRL

Column: 250457-res-1-at.pdf-65-CCL7
Genes (42): ABL1 ACE2 ACP5 ADAM12 ADAMTS1 ADAMTS8 ADGRF5 ADGRG2 AGR3 AGRN AHNAK AHSG AKAP12 AMBP AMY2A ANG ANXA1 AOC3 AP1G2 APBB1IP APEX1 APOC1 APOF APOM AREG ART3 ASAH1 ASGR2 CA1 CA12 CA3 CA5A CA9 CALCA CAMKK1 CANT1 CSF3R CST5 CST7 CSTB CTSE CX3CL1

Column: 250457-res-1-at.pdf-66-CTSF
Genes (46): CD22 CD2AP CD300A CD300E CD302 CD36 CD5 CD59 CD74 CD99L2 CDH17 CDHR2 CDHR5 CFI CFP CLEC4A CLEC4D CLEC6A CLMP CLUL1 CNTN1 CNTN2 CNTN3 CNTN4 COL18A1 COLEC12 COQ7 CPA2 CPPED1 CPXM1 CPXM2 CRELD2 CRIP2 CRISP2 CRTAC1 CTF1 CTHRC1 CTSB CXCL10 CXCL17 DDC DDT DKK1 DKK3 DNAJB1 DNER

Column: 250457-res-1-at.pdf-67-CGREF1
Genes (46): CES2 CFD CHL1 CKB PON2 PPP1R12B PQBP1 PROC PROK1 PRSS8 PRTG PRTN3 PTP4A3 PZP QPCT RBKS RBP2 RECK RELT REN RET RETN RGMA RNASE4 RNASE6 RTBDN S100A12 SCARB2 SCGB3A2 SDC1 SEL1L SELE SEMA3F SEMA4D SERPINA5 SERPINA6 SERPINA7 SERPIND1 SEZ6L SGSH SH2D1A SH3GLB2 SLAMF8 SLC39A5 XCL1 ZBP1

Column: 250457-res-1-at.pdf-68-TGFBI
Genes (40): MPO MTDH MYCBP2 MYH9 MYOM3 MZB1 NACC1 NADK NAGA NAGK NBL1 NCS1 NECTIN2 NEDD9 NEFL NELL1 NFATC3 NFYA NID1 NOS3 NPC2 NPDC1 NPL NPPC NUCB2 NUDT5 OCLN OGN OLR1 PAG1 PAXX PBLD SUMF2 SUOX SUSD2 TFF2 TGFB1 TGFBR2 TGFBR3 THBS2

Column: 250457-res-1-at.pdf-69-PAGR1
Genes (26): ENPP7 MEGF10 MELTF MEP1B MFAP5 MNDA NPTX1 NPTXR NT5E ORM1 OSCAR OXT PALM PAMR1 PCYT2 PDGFC PEAR1 PGLYRP1 PHLDB1 PI3 PIGR PLA2G10 PLAT PLAU PLIN1 PNMA1

Column: 250457-res-1-at.pdf-70-GIPC2
Genes (32): DPP7 DSG2 EDN1 EEF1D EGFR ENO3 ENPP5 ENPP6 ENTR1 EPHA1 FNDC1 FOLR1 FSTL1 FSTL3 FTCD FURIN FUT8 FXN GLA GLO1 GOLGA3 GOLM2 GRN GSN GSTA1 GUCA2A GUSB GZMA HAO1 HAVCR1 HBEGF HIP1R

Column: 250457-res-1-at.pdf-71-EZR
Genes (30): ERBB3 ERBB4 ERI1 ERMAP F11 F12 F3 FABP1 FABP3 FABP4 FAM3C KHK KLK8 KRT5 KRT8 KYNU LBR LCAT LCN2 LDLR LEPR LGALS9 LHPP LIFR MAMDC2 MAMDC4 MCAM MCEMP1 MDGA1 OCA2

Column: 250457-res-1-at.pdf-72-FETUB
Genes (7): ESM1 FCAMR FCER2 FCN2 FGF5 FGFBP3 FGFR2

Column: 250457-res-1-at.pdf-74-LY6D
Genes (44): BACH1 BMP10 BPIFB2 BTD C1QTNF9 C1S HSDL2 HYAL1 HYOU1 ICAM1 ICAM4 IDUA IFI30 IGDCC4 IGFBPL1 IGSF21 IL10RB IL13RA1 IL15 IL16 IL17RB IL18R1 IL19 IL1R1 IL1RAP IL22 IL2RA IL32 IL6 ILKAP INHBC IPCEF1 ITGA11 ITGAL ITGAM ITGAV ITIH4 ITPA LRPAP1 LRRN1 LRTM2 LSM8 LTA4H LY96

Column: 250457-res-1-at.pdf-75-BAG4
Genes (39): AAMDC ABL1 ACAA1 ACP5 ADGRF5 ADGRG2 ADH1B ADM AHNAK AIFM1 AKAP12 AKR1B1 ALPP ATRN BAIAP2 BCAN BCAT1 BGLAP CA1 CA12 CA14 CA5A CA6 CALB2 CANT1 CCDC134 CCDC80 CCL16 CCL18 CCL19 CCL2 CCL21 CCL23 CCL3 CCL7 CCL8 CCN2 CCN4 CD109

Column: 250457-res-1-at.pdf-77-CDH5
Genes (39): CD300A CD300E CD302 CD4 CD40 CD58 CD7 CD72 CD80 CD93 CD99L2 CDH17 CES2 CES3 CFD CFHR5 CFP CGREF1 CHAC2 CHCHD6 CHGB CHI3L1 CHL1 CKB CLEC4A CLEC4D CLEC7A CLUL1 CNTN1 CNTN3 CNTN5 SBSN SCARB2 SCLY SCN4B SCT SDHB SEL1L XPNPEP2

Column: 250457-res-1-at.pdf-78-RNASET2
Genes (35): PON2 PPL PQBP1 PRAP1 PRL PROC PRTG PRTN3 PSME1 PTGDS PTGR1 PVR PZP QPCT RBFOX3 REG4 REN RET RETN RGMA RNASE6 ROR1 RRM2 SELENOP SELP SELPLG SEMA3F SFRP1 SFTPA2 SGSH SH3GLB2 SIGLEC8 SLAMF8 SLC39A5 XCL1

Column: 250457-res-1-at.pdf-79-RASSF2
Genes (25): HPN OPALIN SPINK6 SPON1 SPON2 SRP14 TMEM25 TMPRSS5 TMX1 TNFSF13 TNR TREH TREM2 TREML2 TXN TXNRD1 VSIG4 VSNL1 VTA1 VWA1 VWC2 VWC2L WDR46 WFDC12 WFDC2

Column: 250457-res-1-at.pdf-80-STC1
Genes (40): MPO MRC1 MSLN MTDH MUC13 NCAM2 NCS1 NELL1 NFATC3 NID1 NME3 NOS3 NOTCH1 NPDC1 NPL NPPC SLITRK1 SLITRK6 SMAD5 SMOC1 SMPD1 SNCA SORD SPARC SPARCL1 SSC5D ST6GAL1 STX8 SUSD2 TADA3 TDP1 TFF3 TFPI TGFBI TGFBR2 THBS2 THPO THY1 TIGAR TIMP1

Column: 250457-res-1-at.pdf-82-NAGK
Genes (16): MYCBP2 NTF3 NTRK3 ODAM OGN OLR1 OMD ORM1 OSCAR OXT P4HB PAG1 PAGR1 PALM2AKAP2 PBLD PGLYRP1

Column: 250457-res-1-at.pdf-84-PEAR1
Genes (16): MEGF10 MELTF MEP1B METAP1 MLN MMP10 PCSK9 PHLDB1 PI3 PIGR PLA2G15 PLA2G1B PLAT PLAU PLG PNMA1

Column: 250457-res-1-at.pdf-85-Assay
Genes (39): DPY30 DSG2 EHD3 ENPP5 EPHA1 FLRT2 FLT3 FNTA FOLR1 FOXO3 FSTL1 FSTL3 FTCD FURIN FUS FXN GAPDH GCLM GFRA1 GFRA3 GGH GHRL GIPC2 GLA GLO1 GOLGA3 GOLM2 GP2 GPKOW GRPEL1 GUCA2A GZMA HAGH HAO1 HAVCR1 HAVCR2 HDGFL2 HIP1R HJV

Column: 250457-res-1-at.pdf-86-EZR
Genes (22): ERBB2 ERBB4 ERI1 FABP1 FABP4 FABP6 FAM20A FAM3C KHK KRT8 KYNU LACRT LAMP2 LAMP3 LBP LBR LDLR LECT2 LEP LGALS9 LHPP OCA2

Column: 250457-res-1-at.pdf-87-EFEMP1
Genes (13): DYNLT1 EFNA1 ESM1 FARSA FCAMR FCAR FCN2 FETUB FGF21 FGFBP3 FGFR2 FGR FHIT

Column: 250457-res-1-at.pdf-88-KLRK1
Genes (8): KLK8 KRT18 KRT5 LPL MAMDC4 MAP2 MCEMP1 MDGA1

Column: 250457-res-1-at.pdf-89-LILRB4
Genes (46): BMP10 BOC BST2 C1QTNF9 C1S C2orf69 HSPG2 HYOU1 ICAM1 ICAM4 ICOSLG IDUA IFI30 IGF2R IGFBPL1 IGSF21 IL12B IL13RA1 IL15 IL16 IL18BP IL18R1 IL19 IL1B IL1RAP IL2RA IL6 IL7R INHBB INHBC IPCEF1 ISM1 ITGA11 ITGA5 ITGAM ITGAV ITGB1 ITIH4 ITPA LILRA5 LRPAP1 LRTM2 LSP1 LTA4H LY6D LY96

Column: 250457-res-1-at.pdf-90-BCAM
Genes (24): ACP6 ADGRF5 ADGRG2 AFM AGER AHNAK AKR1B1 ALPP AMBP BCAT1 CA14 CA9 CALB2 CCDC80 CCL16 CCL20 CCL23 CCL3 CCL4 CCL7 CCL8 CCN2 CCN4 CD200

Column: 250457-res-1-at.pdf-91-BTN3A2
Genes (7): AXL BACH1 BAG4 BAIAP2 BCHE BCR BGLAP

Column: 250457-res-1-at.pdf-92-ACP5
Genes (10): ABL1 ACAN ACE2 ACVRL1 ADAM15 ADAM8 AREG ASAH1 ASGR1 ASGR2

Column: 250457-res-1-at.pdf-93-ART3
Genes (48): AMOT AMY2B ANGPTL2 ANGPTL4 ANXA2 AOC3 APOL1 CD274 CD300LF CD302 CD4 CD63 CD72 CD74 CD99 CD99L2 CDH17 CDH2 CDH23 CDKN1A COQ7 CPQ CPXM2 CREG1 CRHBP CRISP2 CRTAC1 CSF3R CST5 CST7 CSTB CTBS CTF1 CTHRC1 CTSD CTSZ CXADR CXCL11 CXCL16 CXCL17 CYTL1 DBH DDC DEFB4B DGKA DKK1 DKK3 DNER

Column: 250457-res-1-at.pdf-96-PRTG
Genes (36): FAS PON2 PPL PRAP1 PROS1 PRSS22 PTGES2 PTP4A3 PTS PVR PXN PZP RECK REG4 REN RETN RGMA SPON2 TMPRSS5 TNFRSF4 TNFSF13 TNR TPK1 TREM2 TXN UBE2L6 UMOD VAMP8 VEGFB VEGFD VIT VSIG4 VSNL1 VWA1 VWC2 WARS1

Column: 250457-res-1-at.pdf-98-NBL1
Genes (39): ENPP7 MEGF10 MELTF MET MFAP5 MLN MME MMP10 MOCS2 MXRA8 MYOC NPTXR NTF3 NTRK3 ODAM OGFR OGN OLR1 OMG OSCAR OXT PBLD PCBD1 PCSK9 PDZK1 PEAR1 PGF PHLDB1 PI3 PIGR PLA2G10 PLA2G15 PLAT PLAU PLAUR PLXDC2 PLXNA4 PLXNB3 PNMA1

Column: 250457-res-1-at.pdf-99-Assay
Genes (37): FLRT2 FLT1 FOLR1 FSHB FSTL3 FTCD FURIN FUT8 GAL GAS6 GASK1A GBP1 GCLM GFRA3 GGT1 GHR GLA GM2A GOLGA3 GOLM2 GP2 GPI GPR37 GRN GSN GUCA2A GUSB GZMA HAO1 HAVCR1 HBEGF HDGF HDGFL2 HGF HGFAC HIP1R HJV

Column: 250457-res-1-at.pdf-101-MAN2B2
Genes (35): HMOX1 HPSE HSD17B14 HSDL2 HSPG2 HYOU1 ICAM1 ICOSLG IDUA IFI30 IFNG IFNGR1 IFNGR2 IGDCC4 IGF2R IGSF8 IL15 IL16 INHBC INSL5 IPCEF1 ISM1 ITGA11 ITGAM ITM2A LILRA5 LMNB2 LRPAP1 LRRN1 LRTM2 LSP1 LYVE1 MCEMP1 MDGA1 MDK

Column: 250457-res-1-at.pdf-102-JPT2
Genes (41): ATRN B2M BAIAP2 BCAN BCAT1 BGLAP BGN BMPER BOC BPIFB2 BSG BTD BTN3A2 C1QA C1S C4BPB CA9 CCDC80 CCL16 CCL18 CCL23 CCL27 CCL7 CCL8 IL18R1 IL19 IL1R1 IL1R2 IL1RAP IL1RN IL22 IL36R IL7 IL7R ILKAP INHBB ITGB2 ITGBL1 ITIH3 ITIH4 KAZALD1

Column: 250457-res-1-at.pdf-103-AGER
Genes (16): A1BG ABL1 ACAN ACE2 ACP5 ADAMTS4 ADGRF5 ADH1B ADIPOQ ADM AGRN AHNAK AIF1 AKAP12 ALCAM ALPP

Column: 250457-res-1-at.pdf-107-APOM
Genes (42): CD300A CD300E CD302 CD34 CD36 CDH17 CDH2 CDH5 CDHR2 CEACAM1 CPB2 CPOX CPPED1 CPXM1 CRIM1 CRISP3 CRTAC1 CST5 CSTB CTF1 CTHRC1 CTSB CTSC CTSD CTSE CTSO CTSZ CXADR CXCL11 CXCL16 CXCL17 DCXR DDC DHPS DKK1 DKK3 DLL1 DMP1 DNAJB14 DNER DNM3 DPEP1

Column: 250457-res-1-at.pdf-108-CD99L2
Genes (45): CD58 CD63 CES2 CES3 CGREF1 CHAD CHCHD6 CHGB CHI3L1 CHL1 CILP CKB CLEC4D CLPS CLUL1 CNTN1 CNTN2 CNTN3 CNTN4 CNTN5 COL15A1 COL1A1 RNASE6 ROR1 RRM2 SCGB1A1 SCGN SCLY SELE SELENOP SELL SERPINA9 SERPIND1 SERPINE1 SERPINE2 SERPINF1 SERPING1 SH3GLB2 SIGLEC8 SIGLEC9 SIRT2 SLAMF8 SLC39A5 XCL1 XPNPEP2

Column: 250457-res-1-at.pdf-109-SERPINC1
Genes (33): PON2 PON3 PPP3R1 PQBP1 PRAP1 PRSS2 PRSS8 PRTG PTP4A3 PXN QDPR RARRES2 RBFOX3 RECK REG4 RELT REN RGMA RNASE3 TMPRSS13 TMPRSS5 TNC TNFRSF14 TNFSF12 TNFSF13B TNN TNR TPP1 TREM2 VAT1 VEGFC VEGFD ZNRD2

Column: 250457-res-1-at.pdf-110-VEGFB
Genes (36): SMAD5 SMNDC1 SMOC2 SMPD1 SMPDL3A SNAPIN SNCG SORD SPARC SPARCL1 SPINK6 SRPX SSC5D ST6GAL1 STAT2 STC1 STC2 SUOX SUSD5 TDO2 TDP1 TFPI TFRC TGFB1 TGFBR2 THBS2 THPO THTPA TIGAR TIMP4 TSPAN8 UBE2L6 USP28 VAMP8 VSNL1 VTA1

Column: 250457-res-1-at.pdf-111-SUGP1
Genes (41): MPO MRI1 MSTN MUC13 MYH9 MYOC MYOM3 MZB1 NADK NAGK NAP1L4 NCS1 NEFL NELL1 NFATC3 NFYA NIT2 NOS3 NOTCH1 NPL NPPC NTF3 NUCB2 ODAM OGN OLR1 OPTC ORM1 OXT PAGR1 PALM PAMR1 PBLD PCDH9 PEAR1 PGLYRP1 PLA2G10 PLA2G15 PLA2G1B TADA3 TARBP2

Column: 250457-res-1-at.pdf-112-PLAT
Genes (22): MEGF10 MELTF MEP1B MET MFAP5 MLN MME MMP12 MOG PHLDB1 PI3 PIGR PILRA PKN3 PLAU PLG PLIN1 PLXDC1 PLXNA4 PNMA1 PODXL PODXL2

Column: 250457-res-1-at.pdf-118-LECT2
Genes (33): ADH4 ADM AGXT ALPP AXL BAIAP2 BCAM BCAN BGLAP BOC BPIFB2 C1R C3 CALB2 CCL16 CD109 CD200 HYOU1 IGFBP2 IGSF21 IGSF9 IL18R1 INHBC ITGA11 ITGAM ITGB2 ITIH4 LEP LILRB4 LPL LYVE1 MCEMP1 MDGA1

Column: 250457-res-1-at.pdf-119-ACHE
Genes (36): ACP5 ADAMTS15 ADAMTSL5 AMY2A ARSB ART3 CD300A CD302 CD83 CD99L2 CDH5 CES1 CKB CLEC4D CNTN2 CNTN5 COL4A1 CPPED1 CRELD1 CRISP2 CRTAC1 CTSO CXCL11 CXCL17 DDC PROK1 PRTG PSG1 PTP4A3 RNASE6 SCARF2 SELE SEZ6L SFRP1 SFTPA2 SLC39A5

Column: 250457-res-1-at.pdf-120-PON3
Genes (34): MPO MYOM3 MZB1 NADK NFATC3 NGRN NPPC ODAM ORM1 OXT PAXX PDZK1 PEAR1 PGLYRP1 PI3 PLAU PON2 PRAP1 RBP2 RECK SPINK2 SPINK4 ST6GAL1 STC1 TDP1 TGFA TGFBI TMEM25 TNR TPR TRAF3 TREM2 UPB1 VWC2

Column: 250457-res-1-at.pdf-121-PIGR
Genes (5): MEGF10 MELTF MET MNDA PHLDB1
